Source: Rummagene, which extracts columns of genes from supplementary tables. Genes are given as human symbols even where the study used another organism, and not in the table's order.

Genes (530): ABCD1, ABRACL, ACADS, ACP2, ACVR1, ADA2, ADAMTSL4, ADGRD1, ADPRHL1, ADRA2A, ADSS1, AGA, AGPAT2, AIFM2, AIP, ALDH2, ALDH5A1, ALOXE3, ALX4, ANGPT2, ANLN, APBA1, APBB1, APCDD1, APOBEC3B, APOD, APOLD1, ARHGAP11A, ARHGAP11B, ARHGEF39, ARHGEF40, ARRDC2, ARSG, ASF1B, ASIC1, ASPM, ATAD2, AURKA, AURKB, AZGP1, B4GALNT1, BBOF1, BCL2, BIRC5, BLVRB, BMAL2, BRCA1, BRCA2, BRIP1, BUB1, BUB1B, BUB3, C10orf143, C18orf54, C1orf122, C4orf46, C5orf34, C9orf40, CADPS2, CAPN5, CARHSP1, CBX7, CCDC163, CCDC167, CCDC18, CCDC28A, CCNA2, CCNB1, CCNB2, CD274, CD82, CDC20, CDC25B, CDC25C, CDC6, CDC7, CDCA2, CDCA3, CDCA5, CDCA7, CDCA8, CDK1, CDK17, CDKN2A, CDKN2C, CDKN3, CDT1, CENPA, CENPE, CENPF, CENPI, CENPK, CENPL, CENPN, CENPO, CENPQ, CENPU, CENPW, CEP128, CEP152, CEP55, CEP57L1, CFAP184, CFAP20DC, CGNL1, CHAF1B, CHPT1, CHST14, CIDEB, CIP2A, CIT, CKAP2L, CKS1B, CLMN, CNKSR3, CNPPD1, CNTNAP2, COMMD4, COPRS, COQ10A, COX5B, CPNE2, CREB3L4, CSPG5, CTSF, CTSV, CWF19L2, CXCL12, DBF4B, DENND6B, DEPDC1, DEPDC1B, DGAT1, DIAPH3, DLGAP5, DNAAF11, DNAJC4, DNASE2B, DOK1, DONSON, DPH2, DPYSL4, DSCC1, DSN1, DUSP9, DUT, DYNC2I2, DYNC2LI1, ECT2, EEIG2, EFCC1, EFNB3, EFS, EIF4EBP1, EIF4EBP3, ELF4, EME1, EMP2, ENKD1, ENOX1, ENPP1, ENTPD7, ENTREP2, EPM2A, ERCC6L, ESCO2, ESPL1, EXO1, EXOSC8, EZH2, FAHD2B, FAM117A, FAM241B, FAM8A1, FANCA, FANCE, FANCG, FANCI, FBXO16, FBXO5, FBXO6, FEN1, FERMT2, FKBP10, FNDC10, FOXM1, FRK, FRMPD3, FSIP1, FUOM, GAL, GAS2L3, GATA6, GBA1, GDPD5, GGH, GGT1, GINS3, GLB1L, GLB1L2, GLYATL2, GLYCTK, GMNN, GNAZ, GPC3, GPR143, GPR161, GPR37, GPRC5B, GPSM2, GRN, GSDMD, GSTA4, GTSE1, GYG2, H2BC11, HASPIN, HAUS4, HAX1, HDDC2, HEBP1, HEG1, HELLS, HID1, HIRIP3, HJURP, HMGB2, HMGCS2, HMMR, HSD3B7, HSPA12A, HTRA1, ICA1L, ICAM3, IFI35, IFI6, IFTAP, IGSF3, IKBIP, IL1RAP, INCENP, ING2, INHBB, IQGAP3, ITGB5, ITM2C, JUND, KCNH2, KHDRBS3, KIF11, KIF14, KIF15, KIF18A, KIF18B, KIF20A, KIF20B, KIF22, KIF23, KIF24, KIF2C, KIF4A, KIFC1, KLHDC9, KNL1, LDAH, LGI2, LHPP, LIN9, LOX, LPAR2, LRRC3, LRRC46, LRRC75B, LRRCC1, LRRK1, LRTOMT, LTBP1, LY6E, LYNX1, LYRM9, MACROD1, MAD2L1, MAJIN, MANEAL, MAP2K6, MAPK8IP1, MAST1, MCM6, MDC1, MDH1B, MDK, MEA1, MELK, MGLL, MINK1, MIS18BP1, MKI67, MLXIPL, MMS22L, MND1, MNS1, MOK, MORN3, MR1, MTFR2, MTUS1, MXD3, MYBL1, MYBL2, MYBPC1, MYDGF, MYRF, MZT2A, MZT2B, NAB1, NCAPG, NCAPG2, NCAPH, NCEH1, NDC80, NEIL3, NEK11, NEK2, NEMP2, NEURL1B, NFATC1, NMU, NR2C2AP, NT5M, NUDT8, NUF2, NUP62CL, NUSAP1, NXPH4, OAS3, ODAD4, OIP5, OPRK1, OR2B6, ORC6, OSMR, PADI2, PAG1, PAK1, PAM, PAQR4, PBK, PBX3, PCBD1, PCBP4, PCDH1, PCDHGB2, PDE6D, PDGFRL, PDIA2, PDXDC1, PEA15, PHLPP1, PIERCE1, PIF1, PIGZ, PIMREG, PJVK, PKIB, PKMYT1, PLA1A, PLCD1, PLK1, PLK4, PLP2, PLXDC2, PNMA3, POC1A, POLD3, POLE2, POLE3, POLQ, PPIF, PPP1R18, PPP1R3D, PPP1R3F, PRC1, PRIM1, PRIM2, PRR11, PRR16, PRSS23, PRXL2A, PSRC1, PTPN3, PTPRE, PTRHD1, PTTG1, PUDP, PYGL, RAB32, RABAC1, RACGAP1, RAD51, RAD51AP1, RAD51D, RANBP3L, RBL1, RCN3, RDH12, RECQL, REEP4, RIMS3, RIMS4, RNASEH2A, RNASEH2B, RNF187, ROBO3, RPA3, RPL10L, RRAGD, RRM2, RTKN2, RTN4R, RUMY1, RUMY2, RUSC2, SACK1D, SCAMP5, SCPEP1, SDSL, SELL, SEMA3B, SFT2D3, SGO1, SGO2, SGSM1, SH3BP5, SHCBP1, SIAH2, SIMC1, SKA1, SKA2, SKA3, SLC22A31, SLC29A1, SLC29A4, SLC4A3, SLC6A11, SMAP1, SMARCD3, SMC2, SMC4, SMIM10L2B, SNRNP25, SNTA1, SNX7, SORT1, SPAG5, SPC24, SPC25, SPDL1, STIL, STMN1, STUM, STXBP6, SYNGR1, TACC3, TBL1X, TCF19, TCTN2, TDRD7, TESC, TFAP2C, TICRR, TLCD2, TMEM106C, TMEM154, TMEM198, TMEM231, TMEM25, TMEM258, TMEM268, TMOD1, TMPO, TMSB10, TMSB15A, TONSL, TOP2A, TPD52L1, TPX2, TRAIP, TRIM62, TROAP, TTC39A, TTC7A, TTC9, TTI1, TTK, TTLL1, TUBA1A, TUBA1B, TWIST1, UACA, UAP1L1, UBE2C, UBL7, UGT8, ULBP2, UMAD1, UPP1, URB2, USP51, VLDLR, VWF, WBP2, WDHD1, WDPCP, WDR62, WDR76, WDR77, WDSUB1, WEE1, WFS1, WWOX, WWTR1, XKR9, ZG16B, ZNF365, ZNF43, ZNF492, ZNF829, ZNF85, ZSCAN18, ZWINT
Column: mmc4.xlsx-IR_only_down_DEGs-List_of_DEGs_that_are_downregulated_upon_PRMT5_KD_only_in_IR_cells
Caption: Table S3. DEGs in IR+ Cells, Related to Figure 3H

Genes (251): AAK1, ABCC10, ABCG1, ACKR3, ACOT9, ACVR2B, ADGRG6, ADORA2A, AFF4, AGAP6, AKIRIN1, ANKHD1, AP4S1, ARHGDIA, ARID2, ARPP19, ASAP2, ASCC3, ASH1L, ATAD2B, ATP2A2, ATP2B1, AVIL, B4GALT6, BDP1, BIVM, BLOC1S4, BLTP1, BMAL1, BRD4, BRWD3, BTAF1, BTG2, C1QTNF3, C6orf120, CA11, CACUL1, CAPN15, CAPRIN2, CCDC117, CDH26, CDKN1A, CEACAM19, CEP170, CERS6, CFAP69, CHD1, CHML, CIART, CLDN12, CLIP1, COL3A1, CRISP3, DENND1B, DESI2, DNAJC11, DSG2, DSTYK, DUSP16, DUSP5, DYNLT2, DYRK2, EBLN2, EME2, ENAH, EPHX1, ERRFI1, ETNK1, ETV6, EVI5, EXPH5, FAM217B, FAS, FBN1, FBXO22, FBXO24, FBXW2, FCGBP, FLVCR1, FNBP1L, GAN, GASK1B, GET4, GIGYF2, GLS, GOLGA4, GPR75, GRHL3, GRIK2, GTF2H2C, GTPBP10, HACD2, HES1, HGD, HLA-DQB1, HMGCS1, HSBP1L1, HYCC2, IFFO2, INKA2, INTS8, IREB2, IRF6, ITPR1, JAG1, KCNU1, KCTD13, KDM1B, KDM5A, KDM6B, KDM7A, KLHL28, KMT2E, LCOR, LINS1, LPCAT4, LRCH1, LRCH4, LRFN4, LRRC7, MANEA, MAP3K9, MARS2, MBTD1, METTL14, MEX3A, MEX3B, MEX3C, MINAR1, MKNK2, MMP24, MOB1A, MSMO1, MSS51, MTHFD2L, MTMR11, MXD1, MYSM1, NAALAD2, NBEAL1, NBPF1, NDEL1, NETO1, NFAT5, NOTCH1, NUDT4, P2RY11, PARD3, PARS2, PCGF3, PCMTD2, PCNX1, PER2, PEX13, PHF6, PHF8, PIGA, PLA2G4B, PLEKHG5, POGLUT2, POLR2M, POLR3G, POU5F1, PPP1R15B, PPTC7, PRDM10, PRICKLE4, PRKX, PRORP, PRPF38B, PRRG1, PRSS27, PTGER4, PURB, PUS10, RAB11FIP2, RALYL, RAP2B, REL, RESF1, RHOB, RNF6, RPIA, RPL36A, RSPRY1, SACS, SBNO1, SEC23A, SH3BP4, SIPA1L2, SLC2A6, SLC30A1, SLC60A2, SLC6A16, SLC7A6, SLFN5, SOCS7, SOX11, SPIN3, STARD4, STRADA, STXBP4, STYX, SYNJ1, SYTL2, TAF1B, TAF5, TAGLN, TAX1BP3, TBX3, TECPR2, THEM4, TIGAR, TMC6, TMEM131L, TNFRSF21, TOP1, TP53I3, TP53INP1, TRIM38, TRPM8, TSC22D4, TTC6, UBXN7, UGT2B11, USP32, USP34, USP36, VBP1, VHL, WDR26, XPC, XRN1, YES1, ZBTB22, ZBTB43, ZCCHC24, ZFHX2, ZMAT3, ZNF143, ZNF160, ZNF217, ZNF276, ZNF337, ZNF507, ZNF552, ZNF561, ZNF580, ZNF717, ZNF879, ZNFX1
Column: mmc4.xlsx-IR_only_Up_DEGs-List_of_DEGs_that_are_upregulated_upon_PRMT5_KD_only_in_IR_cells
Caption: Table S3. DEGs in IR+ Cells, Related to Figure 3H

Genes (1091): ABCC1, ABCC10, ABCG1, ACAA1, ACAD8, ACKR3, ACOT11, ACOT9, ACSS2, ACTB, ACTN4, ACVR2B, ADAMTS1, ADCY3, ADGRA2, ADGRG6, ADORA2A, ADRB2, AFF4, AFMID, AGAP6, AGFG2, AGPAT3, AGPAT5, AHNAK, AKIRIN1, AKT1, ALDH18A1, ALDH1B1, ALDH4A1, ALKBH5, ALYREF, AMBRA1, AMER1, AMPD2, ANAPC2, ANKHD1, ANKLE2, ANKRD13A, ANKRD13D, ANKS1A, ANXA9, AP1S3, AP4S1, APEX2, API5, APMAP, ARAP1, ARHGAP10, ARHGAP6, ARHGAP8, ARHGDIA, ARID2, ARPP19, ARRDC1, ASAP2, ASB1, ASCC3, ASF1B, ASH1L, ATAD2B, ATAD3B, ATG16L2, ATP13A1, ATP1B3, ATP2A2, ATP2B1, ATP5MC3, ATP5MF, ATP6V0E2, ATP6V1F, ATXN1L, ATXN7L3, AUP1, AURKAIP1, AVIL, B3GAT3, B4GALT6, BANF1, BARD1, BAX, BAZ1B, BCAM, BCHE, BCL2L11, BCL2L12, BCL3, BDH2, BDP1, BICD2, BIN1, BIVM, BLOC1S4, BLTP1, BMAL1, BMF, BPHL, BRD3, BRD4, BRD9, BRI3BP, BRPF1, BRWD3, BSG, BTAF1, BTBD2, BTD, BTG1, BTG2, BZW2, C19orf53, C1QTNF3, C6orf120, CA11, CABIN1, CABLES2, CACUL1, CALCRL, CALM1, CALR, CAMK2B, CAMK2N1, CAMKK1, CAPN15, CAPRIN2, CAPZB, CARD14, CBLN2, CBR4, CBX2, CCAR2, CCDC117, CCDC137, CCDC59, CCDC85C, CCDC86, CCDC88C, CCDC9B, CCND1, CCNE1, CCNF, CDAN1, CDC42EP4, CDCA4, CDCA5, CDH26, CDK1, CDK2, CDK4, CDK8, CDKN1A, CDR2L, CEACAM19, CENPB, CENPP, CEP170, CEP20, CEP250, CEP72, CERS6, CFAP69, CGN, CHAF1A, CHD1, CHD4, CHD8, CHEK2, CHKA, CHML, CIART, CISD3, CISH, CKS2, CLCN2, CLDN12, CLDN4, CLDND2, CLEC7A, CLIP1, CLSPN, CLUH, CMIP, CNN2, CNOT11, CNOT12, CNP, COASY, COL3A1, COL5A2, COLGALT1, COQ8A, CORO1C, CORO2A, CPOX, CPSF1, CPSF4, CPT2, CRAT, CRISP3, CRKL, CROT, CRY2, CSRNP1, CTPS1, CTPS2, CTSH, CYB5A, CYC1, CYREN, CYTH3, DAPK3, DCAF5, DCP2, DCTPP1, DDB2, DDIAS, DDX24, DDX28, DDX3Y, DDX41, DDX55, DENND1B, DENND2B, DESI2, DFFB, DGAT2, DGCR8, DGKH, DHX30, DHX33, DICER1, DLG4, DLG5, DNA2, DNAJC11, DNM2, DNMT1, DOCK4, DOLK, DPP3, DPP9, DRAM1, DRG2, DSG2, DSTYK, DTL, DTNB, DTX2, DTYMK, DUS1L, DUSP16, DUSP3, DUSP4, DUSP5, DYNLT2, DYRK2, E2F1, E2F2, E2F3, E2F4, EBLN2, EBP, ECHDC3, EDC3, EDC4, EEIG1, EEPD1, EFCAB11, EFNA4, EFNA5, EFTUD2, EGLN3, EHMT1, EIF1AD, EIF2B5, ELL, ELOVL1, EME1, EME2, EML4, ENAH, EPHA2, EPHX1, EPPK1, EPS8L2, ERBB3, ERLIN2, ERRFI1, ESRP2, ETNK1, ETV6, EVI5, EXO1, EXOSC7, EXPH5, FAM111B, FAM217B, FAM222A, FARP1, FARP2, FAS, FASN, FASTKD4, FASTKD5, FBN1, FBXO22, FBXO24, FBXW2, FCGBP, FDPS, FEM1A, FEN1, FHIP1A, FHOD1, FKBP4, FKBP5, FLCN, FLNA, FLVCR1, FN1, FNBP1L, FOXK1, FOXK2, FOXN3, FOXRED2, FRAT2, FRMPD2, GALE, GALNT3, GAN, GASK1B, GATA2, GATAD2A, GCAT, GCN1, GCNT2, GEMIN4, GET4, GGA1, GIGYF2, GINS1, GINS4, GIPC1, GIT1, GLS, GLUL, GM2A, GNL3L, GNPDA1, GOLGA4, GPAT4, GPR75, GPRIN2, GRAMD1A, GRHL3, GRHPR, GRIK2, GRK6, GSR, GTF2H2C, GTF3C1, GTF3C2, GTF3C4, GTPBP10, GUCD1, GUSB, GYS1, H2AX, H2AZ1, H2BC12, HACD2, HADH, HCFC1, HDHD5, HERC2, HES1, HGD, HLA-DQB1, HMGA1, HMGCS1, HMGXB3, HNRNPAB, HNRNPD, HNRNPF, HOXB13, HS6ST1, HSBP1L1, HSD11B2, HSP90AA1, HSPA14, HSPA1B, HSPB1, HSPE1, HTT, HYAL2, HYCC2, IER2, IFFO2, IFITM3, IGF1R, IGFBP2, ILF3, INKA2, INPP5J, INPPL1, INTS5, INTS8, IP6K2, IQGAP2, IREB2, IRF6, IRGQ, ITPR1, IVNS1ABP, JAG1, JARID2, JMJD4, JPT1, JUNB, KANK2, KCNN2, KCNU1, KCTD13, KCTD20, KCTD5, KDM1A, KDM1B, KDM5A, KDM5B, KDM6B, KDM7A, KIAA1958, KIF18B, KIF22, KLF13, KLHL22, KLHL28, KLK4, KMT2C, KMT2D, KMT2E, KPNA6, LARGE2, LCOR, LCP1, LDB1, LDHA, LDOC1, LETM1, LGALS3BP, LIG3, LIMK2, LINS1, LLGL2, LMNB1, LMNB2, LPCAT4, LRCH1, LRCH4, LRFN4, LRRC20, LRRC41, LRRC47, LRRC4C, LRRC7, LRRC8A, LSR, LYPLA2, LZTS2, MAB21L4, MACROH2A1, MAFB, MAGEA12, MAGEA3, MAGEA6, MALT1, MAML3, MANEA, MAP2K3, MAP3K14, MAP3K9, MARK2, MARS2, MARVELD2, MATN2, MBTD1, MCCC1, MCF2L, MCM10, MCM2, MCM3, MCM4, MCM5, MCM7, MCRIP1, MDH2, MDN1, MECP2, MED24, MED28, METTL14, METTL21A, MEX3A, MEX3B, MEX3C, MFAP1, MFHAS1, MGAT4B, MGME1, MGMT, MICAL2, MIGA2, MINAR1, MKNK2, MKRN3, MLLT1, MLXIP, MMD, MME, MMP15, MMP24, MMP24OS, MMP7, MOB1A, MOB3A, MPHOSPH6, MRM3, MRPL18, MRPL20, MRPL30, MRPL44, MRPL55, MRPL58, MRPS18A, MRPS2, MSMO1, MSS51, MT-ATP6, MT-CO2, MT-ND2, MT-ND3, MT-ND6, MT1X, MT2A, MTA2, MTERF4, MTG1, MTHFD2L, MTMR1, MTMR11, MTMR12, MUL1, MUTYH, MXD1, MYADM, MYH9, MYO1E, MYSM1, NAA40, NAAA, NAALAD2, NACC1, NADK, NARF, NBEAL1, NBEAL2, NBPF1, NCAPD2, NCAPH, NDEL1, NDN, NDUFA2, NDUFB4, NDUFV2, NECTIN2, NEIL2, NELFCD, NETO1, NEU1, NF2, NFAT5, NFKB2, NFKBIA, NFRKB, NHERF1, NHSL3, NIBAN2, NINJ1, NIP7, NIPSNAP1, NLRP2, NOB1, NOCT, NOL9, NOP16, NOTCH1, NPPC, NR4A1, NREP, NRP1, NSMF, NUAK2, NUDT19, NUDT4, NUP153, NUP155, NUP205, NUP62, NUP85, NWD1, ORC1, ORC5, OTUD3, OTUD7B, P2RY11, PABPC4, PACS2, PAFAH1B2, PAK1IP1, PANK2, PARD3, PARP1, PARS2, PC, PCDH11Y, PCGF3, PCMTD2, PCNA, PCNX1, PCNX3, PCSK7, PCYT2, PDHA1, PDHX, PDS5B, PDXK, PEBP1, PER1, PER2, PER3, PEX13, PFAS, PFKFB4, PFN1, PGAM1, PGAM5, PGAP6, PGP, PHAF1, PHC2, PHF13, PHF6, PHF8, PHLPP2, PHRF1, PIGA, PIGW, PIK3CD, PIK3IP1, PIK3R3, PIP4K2B, PKNOX1, PLA2G2A, PLA2G4B, PLCG1, PLD2, PLEKHG3, PLEKHG5, PLXNB1, PLXNB2, PMPCA, PMS2, PNKD, PNP, PNPO, PODXL, POGLUT2, POLA2, POLE, POLR2D, POLR2E, POLR2L, POLR2M, POLR3A, POLR3G, POM121, POU5F1, PPARD, PPFIBP2, PPP1R10, PPP1R15B, PPP1R9B, PPP2R2D, PPP4C, PPP6R1, PPP6R2, PPTC7, PRAC1, PRAC2, PRAME, PRCC, PRDM10, PRDM15, PRDX1, PRICKLE4, PRKAR2A, PRKCD, PRKDC, PRKX, PRMT7, PRMT9, PRORP, PRPF38A, PRPF38B, PRPF4, PRR15L, PRR5-ARHGAP8, PRRC2A, PRRC2B, PRRC2C, PRRG1, PRSS22, PRSS27, PSKH1, PSME1, PSME2, PSMG3, PTBP1, PTGER4, PTGFRN, PTK2B, PTK7, PTPN1, PTPN12, PTPRF, PTPRJ, PURB, PUS10, PXN, PYGO2, RAB11FIP2, RAB11FIP4, RAB17, RAB25, RAB8A, RABL6, RAC3, RAD51, RAD54L, RAD54L2, RAI1, RALYL, RAN, RANBP2, RANGAP1, RAP2B, RBM14, RBM15, RBM15B, RBM33, RBPMS, RCC1L, RECQL4, REL, RESF1, RETREG3, RFC4, RFC5, RHBDF1, RHOB, RHOV, RITA1, RNF10, RNF213, RNF34, RNF6, RNPS1, RPA2, RPIA, RPL36A, RPP14, RPS6KA1, RPS6KB2, RRAS, RRM1, RRM2, RRP1, RRP1B, RRP36, RRP7A, RSPRY1, RTL10, RUNX2, RUSC1, RXRA, S1PR3, SACK1F, SACS, SAPCD2, SBK1, SBNO1, SDC2, SDHA, SEC23A, SECTM1, SELENON, SELENOW, SEMA3F, SEMA4D, SENP5, SERF2, SERINC5, SESN3, SF3B5, SGSM2, SGTA, SH3BP4, SH3PXD2B, SHMT1, SHROOM2, SHROOM3, SI, SIDT2, SIN3A, SIPA1, SIPA1L2, SIPA1L3, SKP2, SLBP, SLC10A3, SLC12A7, SLC20A1, SLC25A10, SLC25A11, SLC25A13, SLC25A29, SLC25A30, SLC25A39, SLC26A6, SLC2A6, SLC30A1, SLC35F5, SLC38A12, SLC39A3, SLC39A8, SLC44A2, SLC44A4, SLC51A, SLC5A3, SLC5A6, SLC60A2, SLC66A2, SLC6A16, SLC7A6, SLC7A8, SLC9A5, SLC9A7, SLCO4A1, SLFN5, SLITRK3, SLX4, SMAD6, SMARCA4, SMARCA5, SMARCD2, SNAP23, SNED1, SNRNP40, SNRPA1, SNRPB, SNRPD2, SNRPD3, SNURF, SOCS7, SOX11, SOX12, SPEN, SPG7, SPIN3, SPINT1, SPRYD4, SRCIN1, SRF, SRRM1, SRRM2, SRSF4, SSBP3, SSH2, ST14, ST3GAL1, ST3GAL4, STAP2, STARD3, STARD4, STARD7, STAT3, STIM1, STING1, STK25, STK4, STRADA, STXBP4, STXBP5L, STYX, SULT2B1, SUOX, SYAP1, SYNE2, SYNGR2, SYNJ1, SYT4, SYTL2, TAF1B, TAF5, TAGLN, TANC1, TAOK3, TARS2, TAX1BP3, TBC1D20, TBC1D2B, TBC1D9B, TBX3, TCERG1, TCOF1, TDP1, TEAD2, TEAD3, TECPR2, TEF, TENM2, TENT4A, TENT5C, TET3, TFDP1, THEM4, THEM6, THRA, TICRR, TIGAR, TIMELESS, TIMM21, TIMP2, TK1, TK2, TLL1, TLN1, TM7SF2, TMC6, TMED3, TMED4, TMEM109, TMEM131L, TMEM132A, TMEM184C, TMEM201, TMEM63B, TMEM97, TMT1A, TNFRSF10D, TNFRSF21, TNFSF15, TNPO2, TNRC6B, TOB1, TOB2, TONSL, TOP1, TOP3A, TOP3B, TP53I3, TP53INP1, TPCN1, TPCN2, TPM4, TPRN, TRAF2, TRAF4, TRAK1, TRAPPC1, TRIAP1, TRIM2, TRIM22, TRIM26, TRIM38, TRIM65, TRIP10, TRMT112, TRMT2A, TRMU, TRPM8, TRPS1, TRRAP, TSC22D4, TSPAN9, TSR2, TST, TTC6, TTLL12, TTLL6, TUBA4A, TUBB, TUBGCP6, TUFM, TULP4, TYSND1, UBA7, UBAC2, UBAP2, UBAP2L, UBB, UBE2N, UBE2O, UBE3B, UBXN7, UCK1, UGT2B11, UHRF1, UMPS, UNG, UPF1, UQCC5, URB1, USP31, USP32, USP34, USP36, USP43, VASP, VBP1, VCL, VHL, VPS18, VRK1, VSIG10, VWA2, WDR26, WDR55, WLS, WNK2, WNT7B, XAB2, XPC, XPNPEP3, XPO6, XRN1, XYLT2, YES1, ZBED4, ZBTB22, ZBTB43, ZBTB7A, ZBTB7B, ZC3H7B, ZCCHC24, ZCCHC3, ZDHHC3, ZDHHC5, ZFHX2, ZFYVE21, ZMAT3, ZMYND19, ZNF133, ZNF143, ZNF160, ZNF217, ZNF232, ZNF276, ZNF282, ZNF318, ZNF337, ZNF367, ZNF444, ZNF507, ZNF532, ZNF552, ZNF561, ZNF580, ZNF587B, ZNF592, ZNF646, ZNF687, ZNF692, ZNF703, ZNF717, ZNF746, ZNF879, ZNFX1, ZP1, ZSWIM6, ZZEF1
Column: mmc5.xlsx-up_DEGs-AAK1
Caption: Table S4. GO Analysis, Related to Figure 3I

Genes (1543): AADAT, AASS, ABCA1, ABCA5, ABCB10, ABCC8, ABCE1, ABHD2, ABHD3, ABITRAM, ABLIM1, ABRACL, ABRAXAS1, ACADS, ACOT13, ACP2, ACP3, ACSL4, ACTR10, ACVR1, ADA2, ADAM9, ADAMTS15, ADAMTSL4, ADD3, ADGRD1, ADH1C, ADM2, ADO, ADPRHL1, ADPRM, ADRA2A, ADSS1, AFF3, AFTPH, AGA, AGPAT2, AGTPBP1, AHI1, AHR, AIFM2, AIP, AJUBA, AK9, AKAP5, AKAP6, ALCAM, ALDH2, ALDH5A1, ALG14, ALG9, ALKBH8, ALOXE3, ALPK1, ALX4, AMIGO1, ANGPT2, ANKEF1, ANKH, ANKRD12, ANKRD31, ANKS6, ANLN, ANXA5, AP2B1, AP3B1, AP3M2, AP3S1, AP4E1, APBA1, APBB1, APBB2, APCDD1, APLP1, APOBEC3B, APOD, APOLD1, APPBP2, APPL1, ARCN1, ARFGEF3, ARG2, ARHGAP11A, ARHGAP11B, ARHGAP29, ARHGAP5, ARHGAP9, ARHGEF18, ARHGEF38, ARHGEF39, ARHGEF40, ARHGEF6, ARK2N, ARL13B, ARL14EP, ARL2BP, ARL4A, ARL6IP1, ARMCX3, ARRDC2, ARRDC4, ARSG, ARSK, ASAH1, ASF1B, ASIC1, ASNS, ASPM, ASRGL1, ATAD2, ATF1, ATF3, ATF6, ATG3, ATG4C, ATG5, ATL3, ATP11A, ATP13A3, ATP5IF1, ATP8A1, ATPAF1, ATXN1, AUH, AURKA, AURKB, AZGP1, AZI2, AZIN1, B3GLCT, B3GNT9, B4GALNT1, BACE1, BAG2, BBIP1, BBOF1, BBS4, BBS9, BBX, BCAP29, BCL11B, BCL2, BEND4, BEND7, BEST1, BEX2, BHLHA15, BIRC5, BLMH, BLTP3B, BLVRB, BLZF1, BMAL2, BMI1, BMP6, BNIP3L, BOLA3, BORCS7, BRCA1, BRCA2, BRIP1, BRK1, BTN3A3, BTNL9, BUB1, BUB1B, BUB3, C10orf143, C15orf61, C17orf58, C18orf54, C1QTNF6, C1orf116, C1orf122, C1orf53, C4orf46, C5orf34, C8orf82, C9orf40, CACNA1D, CACNA1H, CADPS2, CALCOCO1, CAPN5, CAPZA2, CARD10, CARHSP1, CASK, CAST, CBLB, CBX7, CC2D2A, CCDC110, CCDC112, CCDC121, CCDC163, CCDC167, CCDC171, CCDC18, CCDC28A, CCDC80, CCDC90B, CCDC91, CCNA2, CCNB1, CCNB1IP1, CCNB2, CCNDBP1, CCNH, CCPG1, CCSAP, CD274, CD2AP, CD82, CDC20, CDC25B, CDC25C, CDC42EP3, CDC50A, CDC6, CDC7, CDCA2, CDCA3, CDCA5, CDCA7, CDCA8, CDK1, CDK17, CDK2AP2, CDKN2A, CDKN2B, CDKN2C, CDKN3, CDT1, CEBPB, CEBPG, CEBPZOS, CELSR1, CEMIP, CENPA, CENPE, CENPF, CENPI, CENPK, CENPL, CENPN, CENPO, CENPQ, CENPU, CENPW, CEP126, CEP128, CEP152, CEP19, CEP290, CEP55, CEP57L1, CERK, CES3, CETN2, CFAP184, CFAP20DC, CFAP263, CFAP43, CFAP61, CFAP70, CFAP91, CGGBP1, CGNL1, CHAF1B, CHM, CHMP1B, CHMP3, CHPT1, CHRM3, CHST14, CIDEB, CILK1, CIP2A, CISD2, CIT, CKAP2L, CKS1B, CLCN3, CLCN4, CLIC4, CLIP4, CLMN, CLTRN, CMBL, CMKLR2, CNGB3, CNKSR3, CNPPD1, CNTNAP2, COBLL1, COG1, COG6, COL16A1, COL6A2, COLEC12, COLGALT2, COMMD4, COPB1, COPE, COPG1, COPRS, COQ10A, COX20, COX5B, CPE, CPEB4, CPNE2, CPNE3, CREB3L2, CREB3L4, CREBL2, CRIM1, CSNK2A2, CSPG5, CTBS, CTSD, CTSF, CTSO, CTSV, CUL1, CUX1, CWC22, CWC27, CWF19L2, CXCL12, CYP2R1, CYP39A1, DARS1, DBF4B, DCAF17, DCUN1D4, DDC, DDHD2, DDI2, DDIT3, DENND4C, DENND6B, DEPDC1, DEPDC1B, DEPDC4, DERA, DGAT1, DHCR24, DIAPH3, DLGAP5, DMGDH, DNAAF1, DNAAF11, DNAH5, DNAI7, DNAJB4, DNAJB9, DNAJC1, DNAJC10, DNAJC3, DNAJC4, DNAJC6, DNAL1, DNASE2B, DNMBP, DOCK5, DOK1, DONSON, DPH2, DPYSL2, DPYSL4, DRC8, DSCC1, DSN1, DST, DTWD2, DTX4, DUSP12, DUSP9, DUT, DYNC1LI1, DYNC2I2, DYNC2LI1, DZIP3, E2F5, EAF1, ECT2, EDA, EDEM3, EEF1A1, EEF1A2, EEIG2, EFCAB6, EFCAB7, EFCC1, EFHC1, EFNB3, EFR3A, EFS, EGF, EIF1, EIF2AK3, EIF3M, EIF4E3, EIF4EBP1, EIF4EBP3, ELAPOR2, ELF4, ELOVL7, EME1, EMP2, ENKD1, ENOX1, ENPP1, ENTPD7, ENTREP2, EPB41L4B, EPDR1, EPHA3, EPHA6, EPHA7, EPM2A, EPRS1, EPS8, ERCC4, ERCC6L, ERLEC1, ERMAP, ERN1, ERO1A, ERO1B, ERP44, ERV3-1, ESCO2, ESPL1, ESRP1, ETHE1, EXO1, EXOC4, EXOC6, EXOSC8, EZH2, F8, FAABTP, FAHD2B, FAM110B, FAM114A2, FAM117A, FAM149A, FAM168A, FAM174A, FAM229B, FAM234B, FAM241A, FAM241B, FAM3C, FAM8A1, FANCA, FANCE, FANCG, FANCI, FAR1, FAXC, FAXDC2, FBXL16, FBXL3, FBXL4, FBXO16, FBXO32, FBXO42, FBXO5, FBXO6, FBXO7, FECH, FEN1, FERMT2, FGD4, FICD, FKBP10, FKBP11, FKBP14, FLRT1, FLVCR2, FNDC10, FNDC3B, FOXM1, FOXN4, FRK, FRMD4B, FRMPD3, FSCN2, FSD1L, FSIP1, FUOM, FXYD3, FYCO1, FYRD1, GAB2, GADD45A, GAL, GALNT14, GALNT7, GAS2L3, GATA6, GBA1, GCLM, GCNT1, GDPD1, GDPD5, GFPT1, GGH, GGPS1, GGT1, GINS3, GK, GLB1L, GLB1L2, GLYATL2, GLYCTK, GMNN, GMPPA, GNA13, GNAQ, GNAZ, GNB4, GNG12, GNL3, GNPDA2, GOLGA8N, GOLIM4, GOLM1, GOLPH3, GOLPH3L, GOPC, GOT1, GPALPP1, GPC3, GPM6B, GPN1, GPNMB, GPR143, GPR161, GPR176, GPR27, GPR37, GPRC5B, GPSM2, GPX8, GRN, GSDMD, GSTA1, GSTA4, GSTO2, GSTZ1, GTPBP2, GTSE1, GUCY1A1, GUF1, GYG2, H2AC6, H2BC11, H2BC15, H2BC21, H2BC26, H4C8, HACE1, HASPIN, HAUS1, HAUS4, HAX1, HDDC2, HDHD2, HEBP1, HEBP2, HECTD2, HEG1, HELLS, HERC3, HERPUD1, HES6, HFM1, HID1, HIRIP3, HIVEP1, HJURP, HLA-B, HLA-C, HMGB2, HMGCS2, HMGN5, HMMR, HNRNPH3, HNRNPLL, HOXB9, HPGD, HRK, HS2ST1, HSD3B7, HSPA12A, HSPA13, HSPA9, HTR2C, HTRA1, HYCC1, HYOU1, IARS1, ICA1L, ICAM3, IDE, IFI35, IFI6, IFIT2, IFNAR1, IFT46, IFT52, IFT57, IFT74, IFT80, IFT81, IFTAP, IGF2BP3, IGIP, IGSF3, IKBIP, IL1RAP, INCENP, ING2, ING3, INHBB, INPP4B, INPP5K, INTS7, INTU, IQGAP1, IQGAP3, IQUB, ISCA1, ITGA3, ITGAV, ITGB5, ITM2C, JADE1, JAK2, JAZF1, JUND, KAT2B, KATNAL1, KATNAL2, KBTBD11, KBTBD4, KBTBD7, KCND3, KCNG3, KCNH2, KCNQ1, KCTD9, KHDRBS3, KIAA0040, KIAA0825, KIAA1191, KICS2, KIF11, KIF14, KIF15, KIF18A, KIF18B, KIF20A, KIF20B, KIF21A, KIF22, KIF23, KIF24, KIF2C, KIF3A, KIF4A, KIF5C, KIFAP3, KIFBP, KIFC1, KLHDC10, KLHDC9, KLHL13, KLHL3, KLHL5, KNL1, KPNA3, KRCC1, LAMA3, LAMC1, LAPTM4B, LARP1B, LARP6, LAT2, LCA5, LCA5L, LDAH, LEF1, LGALSL, LGI2, LHFPL2, LHPP, LIN9, LMAN1, LMBRD2, LMO4, LONRF1, LONRF2, LOX, LPAR2, LPAR3, LRP12, LRRC23, LRRC3, LRRC31, LRRC37A3, LRRC46, LRRC49, LRRC58, LRRC59, LRRC75B, LRRC8B, LRRCC1, LRRIQ1, LRRK1, LRTOMT, LTBP1, LTBP2, LTF, LY6E, LYNX1, LYPLAL1, LYRM9, LZTFL1, MACROD1, MAD2L1, MAJIN, MAL2, MAN1A1, MANEAL, MAOA, MAP1LC3B, MAP2, MAP2K6, MAP3K5, MAP4, MAP9, MAPK8, MAPK8IP1, MAPK8IP2, MARK1, MAST1, MAST4, MATCAP2, MBLAC2, MBNL3, MBOAT2, MBP, MC1R, MCCC2, MCF2L2, MCFD2, MCM6, MCTP2, MDC1, MDH1B, MDK, ME1, ME2, MEA1, MED8, MELK, MELTF, METTL4, MFAP3L, MFSD1, MFSD6, MGAT2, MGLL, MGST1, MIA3, MICU3, MID1IP1, MIGA1, MINDY3, MINK1, MIPOL1, MIS18BP1, MKI67, MLLT3, MLXIPL, MMAB, MMADHC, MMGT1, MMS22L, MMUT, MND1, MNS1, MOB4, MOCOS, MOK, MORN3, MORN4, MOSMO, MR1, MRAS, MRPL1, MRPS14, MSI1, MSRA, MSRB3, MTFR2, MTHFD1L, MTHFD2, MTMR6, MTUS1, MTX3, MXD3, MXRA7, MYBL1, MYBL2, MYBPC1, MYCBP, MYDGF, MYNN, MYO1B, MYO5A, MYO5B, MYRF, MZT2A, MZT2B, N4BP2, N4BP2L1, NAA50, NAB1, NALF2, NAP1L2, NAP1L3, NAPEPLD, NARS1, NATD1, NBDY, NBN, NCAPG, NCAPG2, NCAPH, NCDN, NCEH1, NCR3LG1, NDC80, NDFIP1, NDRG2, NDUFA5, NEBL, NECAP1, NEDD4, NEFL, NEIL3, NEK11, NEK2, NEK4, NEMP2, NEU3, NEU4, NEURL1B, NEXMIF, NFATC1, NGLY1, NIBAN1, NIPA2, NIPAL2, NIPAL3, NIPSNAP3A, NIPSNAP3B, NIT2, NME5, NMNAT2, NMU, NOD1, NOL7, NOP53, NOS3, NQO2, NR2C2AP, NRG4, NT5M, NTNG1, NUCKS1, NUDT12, NUDT21, NUDT8, NUF2, NUP58, NUP62CL, NUSAP1, NXPH4, OAS3, OBSCN, ODAD4, ODF2L, OIP5, OLFM2, OPRK1, OR2B6, ORC6, OSBPL6, OSBPL8, OSBPL9, OSMR, OSTC, OSTM1, OXCT1, OXR1, PABIR2, PABPC1L, PADI2, PAG1, PAIP1, PAK1, PAM, PANX2, PAQR4, PARP4, PARP6, PARP8, PAWR, PBK, PBLD, PBRM1, PBX1, PBX3, PCBD1, PCBP4, PCCA, PCDH1, PCDHGB2, PCGF5, PCK2, PCYT1A, PDE4DIP, PDE6D, PDGFRL, PDIA2, PDLIM1, PDXDC1, PDZD11, PDZD4, PEA15, PEG3, PELI2, PELO, PERP, PEX10, PFKP, PFN2, PGM3, PHF2, PHGDH, PHLPP1, PIERCE1, PIERCE2, PIF1, PIGH, PIGZ, PIK3CB, PIMREG, PIR, PITPNC1, PJVK, PKD2, PKIB, PKMYT1, PKNOX2, PLA1A, PLA2G12A, PLA2G6, PLAAT3, PLCB1, PLCD1, PLGRKT, PLK1, PLK2, PLK4, PLP2, PLPP6, PLS1, PLXDC2, PLXNA2, PNMA3, POC1A, POF1B, POLD3, POLE2, POLE3, POLK, POLQ, PPFIA2, PPIF, PPIL6, PPM1E, PPM1M, PPP1R11, PPP1R18, PPP1R3D, PPP1R3F, PPP2CA, PPT1, PRC1, PRDM4, PRDX4, PRIM1, PRIM2, PRKAA2, PRKACB, PRKAR1A, PRKAR2B, PRKG2, PRMT3, PRMT5, PRNP, PROS1, PRR11, PRR16, PRSS16, PRSS23, PRXL2A, PRXL2C, PSAT1, PSD3, PSMB4, PSMB5, PSMD14, PSRC1, PTAR1, PTER, PTP4A2, PTP4A3, PTPDC1, PTPN13, PTPN14, PTPN21, PTPN3, PTPRB, PTPRE, PTPRR, PTRHD1, PTTG1, PUDP, PURA, PYGL, PYROXD1, QSER1, RAB10, RAB23, RAB27A, RAB2B, RAB32, RAB39B, RAB3IP, RAB6C, RAB6D, RAB8B, RAB9B, RABAC1, RABGAP1L, RACGAP1, RAD1, RAD51, RAD51AP1, RAD51D, RALA, RALGPS2, RANBP3L, RAP1B, RASAL2, RASSF8, RAVER2, RBFOX2, RBL1, RBM18, RBM38, RCAN2, RCBTB1, RCN1, RCN3, RCOR3, RDH10, RDH11, RDH12, RDX, RECQL, REEP1, REEP4, REEP5, RETREG1, RGS11, RHBDD3, RICTOR, RIMKLA, RIMKLB, RIMS1, RIMS3, RIMS4, RLN1, RLN2, RMDN1, RNASEH2A, RNASEH2B, RNF14, RNF141, RNF144B, RNF145, RNF187, RNF19A, RNF2, RNF41, ROBO3, ROCK2, RORA, RPA3, RPGRIP1L, RPL10L, RPL13, RPL21, RPL22L1, RPP40, RPS15, RPS6KA2, RPS6KA3, RPS6KA6, RRAGD, RRM2, RSL24D1, RTKN2, RTN1, RTN4R, RUFY2, RUMY1, RUMY2, RUSC2, SACK1D, SAP30L, SAV1, SAXO2, SC5D, SCAMP1, SCAMP3, SCAMP5, SCAPER, SCCPDH, SCD, SCFD1, SCPEP1, SCRN3, SDC1, SDCBP, SDSL, SEC11C, SEC22B, SEC24C, SEC24D, SEC63, SEL1L, SEL1L3, SELL, SEMA3B, SEMA4A, SEMA6A, SENP7, SERP1, SERPINB6, SERPINB8, SESN2, SF3A3, SFMBT2, SFT2D3, SGCB, SGMS1, SGMS2, SGO1, SGO2, SGPP1, SGSM1, SGTB, SH3BGR, SH3BGRL2, SH3BP5, SH3GLB1, SH3KBP1, SH3PXD2A, SHCBP1, SHOC2, SHPRH, SHTN1, SIAH1, SIAH2, SIKE1, SIMC1, SIRT1, SKA1, SKA2, SKA3, SKAP2, SLC10A7, SLC17A5, SLC18B1, SLC19A2, SLC1A1, SLC1A4, SLC22A10, SLC22A15, SLC22A31, SLC25A17, SLC25A23, SLC25A27, SLC25A46, SLC29A1, SLC29A2, SLC29A4, SLC33A1, SLC35A5, SLC35D2, SLC38A1, SLC38A2, SLC3A2, SLC41A2, SLC44A3, SLC45A3, SLC4A3, SLC66A3, SLC6A11, SLC6A9, SLC7A11, SLC9D1, SLITRK5, SLITRK6, SMAD1, SMAD9, SMAP1, SMARCA2, SMARCD3, SMC2, SMC4, SMIM10L1, SMIM10L2B, SMIM14, SMOC2, SMURF2, SMYD2, SNAPC3, SNRNP25, SNTA1, SNX10, SNX24, SNX7, SOBP, SOHLH2, SORBS3, SORT1, SOS1, SPA17, SPAG5, SPART, SPATA20, SPATS2L, SPC24, SPC25, SPCS2, SPDL1, SPEF2, SPRED1, SPRED3, SPTLC2, SRPRB, SSBP2, SSR1, SSR2, SSR3, ST6GALNAC1, STAMBPL1, STAU2, STC2, STEAP2, STIL, STK17B, STK26, STMN1, STRN, STT3B, STUM, STX19, STX7, STXBP6, SURF4, SWT1, SYNGR1, SYPL1, SYTL1, SYTL5, TACC3, TANK, TAP2, TAX1BP1, TBC1D4, TBK1, TBL1X, TCF19, TCP11L2, TCTN1, TCTN2, TCTN3, TDRD7, TES, TESC, TEX9, TFAP2A, TFAP2C, THAP10, THAP12, THAP5, THAP6, THNSL1, THRB, THSD4, TICRR, TIMCC, TIPRL, TLCD2, TLCD3A, TLCD4, TLE1, TMCC2, TMED10, TMED5, TMED7, TMEFF2, TMEM106B, TMEM106C, TMEM140, TMEM154, TMEM167A, TMEM167B, TMEM17, TMEM170A, TMEM192, TMEM198, TMEM231, TMEM232, TMEM25, TMEM250, TMEM254, TMEM258, TMEM260, TMEM263, TMEM267, TMEM268, TMEM38B, TMEM44, TMEM65, TMOD1, TMOD2, TMPO, TMPRSS11E, TMSB10, TMSB15A, TMX4, TNFAIP1, TNFAIP8, TNFRSF11A, TNFSF4, TNIK, TOMM70, TONSL, TOP2A, TOR1AIP1, TOX3, TP53I11, TPD52L1, TPM2, TPX2, TRAF5, TRAIP, TRAM1, TRAM1L1, TRANK1, TRAPPC6B, TRIB3, TRIM36, TRIM62, TRIM69, TRIQK, TRMT10A, TRMT13, TRNT1, TROAP, TRPC1, TSEN15, TSPAN13, TTC33, TTC39A, TTC5, TTC7A, TTC9, TTI1, TTK, TTLL1, TTLL7, TUB, TUBA1A, TUBA1B, TUBE1, TUSC3, TWIST1, TXNDC15, TXNIP, TYW3, UACA, UAP1L1, UBA5, UBAP1, UBE2C, UBE2E2, UBE2W, UBL3, UBL7, UBQLN2, UBR7, UFC1, UFM1, UGT8, UHMK1, ULBP1, ULBP2, UMAD1, UNKL, UPP1, UQCRFS1, URB2, USO1, USP14, USP38, USP51, UST, UTRN, VAMP3, VAMP4, VEGFB, VEZT, VKORC1L1, VLDLR, VMA21, VPS35, VPS4B, VSTM2L, VWF, WASL, WBP2, WDHD1, WDPCP, WDR62, WDR72, WDR76, WDR77, WDR83OS, WDSUB1, WDTC1, WEE1, WFS1, WNT3, WSB1, WSB2, WWOX, WWTR1, XBP1, XKR9, XRRA1, YARS1, YIPF3, YIPF4, YJEFN3, YKT6, YME1L1, ZBBX, ZBTB10, ZBTB38, ZBTB41, ZC2HC1A, ZC3H12C, ZCWPW1, ZDHHC2, ZDHHC21, ZFP28, ZFP37, ZFP90, ZG16B, ZHX2, ZMAT1, ZNF10, ZNF100, ZNF117, ZNF135, ZNF185, ZNF24, ZNF254, ZNF302, ZNF33B, ZNF365, ZNF396, ZNF404, ZNF420, ZNF429, ZNF43, ZNF449, ZNF470, ZNF492, ZNF512, ZNF528, ZNF529, ZNF568, ZNF578, ZNF582, ZNF605, ZNF610, ZNF618, ZNF622, ZNF629, ZNF680, ZNF689, ZNF708, ZNF711, ZNF773, ZNF793, ZNF829, ZNF83, ZNF85, ZNF91, ZNF92, ZPLD1, ZSCAN12, ZSCAN18, ZSCAN30, ZSWIM5, ZWINT
Column: mmc5.xlsx-down_DEGs-ABCD1
Caption: Table S4. GO Analysis, Related to Figure 3I

Genes (13): BRCA1, BRCA2, CCNB2, CDC20, CDC25C, CDK1, IVL, NHEJ1, RAD51, RAD51AP1, RAD51D, WEE1, XRCC4
Column: mmc8.xlsx-ChIP-qPCR_primers-Gene
Caption: Table S7. Primers List, Related to Methods

Paper: PMC6941881
